Gene lists read by software from the paper's tables and supplementary files (Rummagene). Names were converted to human gene symbols, whatever the organism studied; row order is not kept.

Genes (634): A2ML1, AAK1, ABCA4, ABCG2, ABHD12, ABR, ACKR2, ACOXL, ACSL3, ACTG1, ADCY10, ADGRG1, ADGRL2, ADK, AEBP2, AGRN, AHNAK, AJUBA, AK7, AKAP12, AKR1B1, ALDH3B2, AMOTL1, ANK1, ANKRD33B, ANKS1A, ANXA2, ANXA3, ANXA8, ANXA8L1, AOPEP, AP2A2, ARHGAP17, ARHGAP18, ARHGAP21, ARHGAP23, ARHGAP27, ARHGEF18, ARHGEF2, ARID1A, ARID5B, ARK2N, ASAP1, ASCC2, ASCL2, ATP11A, ATP2B4, AXIN1, AXIN2, B4GALT5, BAG3, BAIAP2L1, BAZ2A, BCAR1, BCAR3, BCAT1, BDP1, BICD2, BICRA, BIN1, BIN2, BRD2, BRD4, C1QTNF6, C6orf132, CAMSAP2, CAPG, CAPN1, CARM1, CASTOR2, CCBE1, CCND1, CCNE1, CCSER2, CD9, CDC42BPB, CDC42EP3, CDC42EP4, CDC42SE2, CDH5, CDS1, CDV3, CEMIP2, CENATAC, CERS4, CGN, CIDEC, CITED2, CLMP, CLPB, CMIP, CNDP2, CNN2, CNOT11, COBL, COL5A1, COTL1, COX20, CPEB4, CRIM1, CRISPLD2, CRYBG2, CSF2RA, CSNK1A1, CSNK1G2, CTBP2, CTDSPL, CTIF, CTNNA1, CTSB, CUEDC1, CUX1, CYB5B, CYRIB, DAB2IP, DAG1, DBN1, DCTD, DDR1, DDX47, DENND4C, DENND5A, DGKD, DIP2B, DIP2C, DLC1, DLG5, DNAJB6, DNAJC15, DNM1L, DNM2, DOCK9, DOP1B, DRAM1, DSP, DTX4, DUSP5, DUSP6, DYNC1H1, EEF2K, EEFSEC, EEIG1, EFNB2, EGFR, EHMT1, EIF4H, ELAVL1, ELF1, ELF4, ELOVL6, ENPEP, ENTREP1, EPAS1, EPB41L1, EPHA2, EPN2, EPS15L1, ERBB3, ERF, ERGIC1, ERI1, ERICH1, ERVH48-1, ESYT2, ETF1, ETS2, EVL, EXPH5, F11R, F2RL1, FADD, FAM110A, FAM169A, FAM178B, FAM222B, FANK1, FBLN1, FBRSL1, FBXO36, FGD3, FGFR2, FHL2, FIGNL2, FLNB, FNDC3B, FOLR1, FOXI3, FOXJ2, FOXK2, FOXO6, FRMD4A, FRMD4B, FZR1, GAB2, GAS7, GCNT2, GJA1, GJA5, GLDC, GM2A, GNA13, GNAI2, GNAQ, GNB1, GNE, GNG7, GPBP1, GPIHBP1, GPR78, GREB1L, GRHL1, GRHL2, GRHL3, GRIN2D, GSE1, GSK3B, GTF2IRD1, HCAR1, HCAR2, HCAR3, HDGF, HERC3, HES4, HILPDA, HK1, HK2, HRH1, HSPA4, HSPB3, HSPG2, HUNK, IFI6, IFITM3, IGF1R, IGF2BP2, IGF2BP3, IGSF3, ILRUN, IMPA2, INAVA, INSIG1, IQGAP1, IRAG1, IRF2BP2, ITCH, ITGA6, ITGB1, ITPRIPL2, JPH2, JUP, KANK4, KCNK5, KDM4C, KDM6B, KIAA1217, KIF3C, KIFC1, KLF5, KLF6, KLHL29, KRT19, KRT8, KRT80, KSR1, L1TD1, LAMA1, LAMB1, LAMC1, LAPTM4B, LARP1, LASP1, LATS2, LGALS3, LIMA1, LIN28A, LIPC, LIPG, LMNA, LMO4, LRCH1, LRP1, LRP2, LRRFIP1, LSM14A, LSM3, LSM4, MACF1, MAML2, MANBA, MAP2K2, MAP3K8, MAVS, MB21D2, MEAK7, MED15, MEF2D, MELK, METRNL, METTL21C, MFHAS1, MGLL, MINK1, MKNK2, MLLT1, MOB3B, MPHOSPH9, MPRIP, MRPL23, MRPL4, MSL2, MSX2, MTA3, MTHFD1L, MTMR7, MYO10, MYO18A, MYO1B, MYO1D, MYO5B, MYO7A, MYO9A, MYOF, NAGK, NAXD, NCF4, NCK2, NCOA3, NCOR2, NECTIN1, NEK6, NEURL1B, NFE2L1, NHSL3, NIBAN2, NMNAT2, NOCT, NPEPPS, NSD3, NTMT1, NUAK2, NUP153, NUPR1, NXN, NXNL2, OGDH, OPHN1, OSBPL3, OSBPL9, PACSIN2, PACSIN3, PAFAH1B2, PALLD, PARD6B, PARVA, PDE4D, PDGFB, PDXK, PEAR1, PFKP, PGF, PHACTR4, PHLDA3, PIEZO1, PINX1, PIP4K2A, PKD1L2, PKM, PKNOX1, PKP2, PLA2G6, PLCXD1, PLEKHA6, PLEKHA7, PLEKHF1, PLEKHG3, PLPP3, PLPP7, PLXNA2, PLXNB2, PODXL, PPARG, PPL, PPP1R9B, PPP5C, PRAG1, PRKCH, PRRC2B, PRSS16, PSD4, PSG1, PSPC1, PTBP3, PTGES, PTGES3, PTN, PTP4A2, PTPA, PTPN12, PTPN14, PTPRF, PTTG1IP, PUM1, PWWP2B, PXN, RAB10, RAB11FIP4, RAB17, RAB20, RAB31, RABGEF1, RAD23B, RAD51B, RAF1, RAI14, RALBP1, RAPGEF1, RASL11B, RASSF3, RBL2, RBPMS, RCOR1, REEP3, RGS10, RGS3, RHOD, RIN3, RIPK4, RNF223, RPTOR, RREB1, RTN4, RTN4RL1, RUNX1, S100A10, S100A11, S100A2, SAMD4A, SAXO4, SBNO2, SCAMP2, SCARA3, SDC4, SEMA6A, SENP5, SERTAD2, SESN2, SH2D4A, SH3BP4, SH3GL3, SH3KBP1, SH3PXD2A, SH3PXD2B, SH3RF2, SH3TC1, SHB, SHROOM2, SIK3, SIN3A, SIN3B, SIPA1L3, SLC12A4, SLC12A8, SLC16A5, SLC17A5, SLC19A3, SLC1A3, SLC20A2, SLC22A23, SLC25A37, SLC29A3, SLC2A14, SLC2A3, SLC35C1, SLC35F2, SLC35F6, SLC38A1, SLC39A14, SLC3A2, SLC44A2, SLC44A3, SLC4A3, SLC6A6, SLC7A2, SLC7A7, SLC7A8, SLC9A1, SLC9D1, SLCO3A1, SMAD2, SMAD7, SMARCA2, SMG6, SMOC2, SMOX, SMURF1, SNRPE, SNX18, SNX2, SNX6, SNX8, SOCS6, SOX4, SP1, SP3, SPATA31G1, SPIDR, SPIN1, SPINT2, SPIRE2, SPOPL, SPSB4, SPTBN1, SPTLC1, SQSTM1, SREBF2, SRGAP2B, SRSF1, SSBP3, SSH1, STARD13, STC2, STK10, STK24, STK3, STS, STX3, SULT2B1, SUN1, SUZ12, SVOPL, SYNGR1, SYNJ2, SYNPO, SYT15, SYT8, SYTL3, TACC1, TAF1B, TALDO1, TBC1D14, TCF7L1, TCF7L2, TDRP, TEAD1, TENM3, TET1, TET2, TEX46, TFAP2C, TGFBR3, TGIF1, TGM2, THEM4, THRB, TINAGL1, TINCR, TIPIN, TJP2, TKT, TLE6, TLN2, TMC1, TMC5, TMED10, TMEM245, TMEM40, TNFRSF21, TNIP2, TNK2, TNRC18, TNS3, TOB2, TPD52, TPM1, TRAK1, TRERF1, TRIB1, TRIM33, TRIM71, TRIML1, TRIO, TSC22D2, TSPAN14, TSPAN15, TTC7A, TTC7B, TTYH3, TUBA1C, TUBB2A, UBAP2, UBASH3B, UBE2G1, UBE2H, UBE2I, UBE2L3, UBE2Q2, UBL3, UBTD1, UBXN11, UGP2, UPP1, USP10, USP32, VAPA, VAV2, VGLL4, VTI1A, WDR1, WNT7A, WWC1, YAP1, YTHDF2, YWHAE, YWHAZ, ZBTB7B, ZBTB7C, ZDHHC5, ZDHHC7, ZFHX3, ZFP36L1, ZFP42, ZMIZ1, ZNF217, ZNF282, ZNF33B, ZNF362, ZNF395, ZNF398, ZNF532, ZNF611, ZNF808, ZNF823, ZNF83, ZNRF1
Column: 41467_2024_45669_MOESM6_ESM.xlsx-H3K27ac_TSC-Unnamed_6

Genes (562): A2ML1, A4GALT, AAK1, ABCA4, ABCD1, ABCG2, ABHD11, ABR, ACIN1, ACOD1, ACOX1, ACTB, ACTG1, ACTN1, ACTN4, ADAM8, ADCK2, ADCY10, ADGRF1, AFAP1, AFAP1L1, AFF1, AGFG1, AHNAK, ALDH3B2, AMDHD2, AMZ1, ANKRD2, ANXA2, AP2A2, AP2M1, AP5B1, APOBR, ARFGEF2, ARHGAP17, ARHGAP18, ARHGAP21, ARHGAP45, ARHGEF2, ARID1A, ARID5B, ARNT, ARPC1B, ASAP3, ASCL2, ASH2L, ASPSCR1, ATF1, ATF3, ATF4, ATF7IP2, ATP6V1C2, ATP7B, ATRAID, AVEN, AXIN1, AXIN2, AZIN1, BCAR1, BCL9L, BHLHE41, BICRA, BIN2, BRD2, BRD4, BRI3, BTG1, BZW2, C19orf47, C1QTNF6, C1orf21, C2orf72, CALML5, CAMSAP2, CAPRIN1, CAPS, CARM1, CBS, CCDC34, CCNB1, CCNE1, CD200, CD47, CD55, CD9, CDC34, CDC42BPG, CDC42EP4, CDC42SE2, CDH1, CDH5, CDK17, CDK7, CDKN1C, CDV3, CEBPA, CENATAC, CEP295NL, CERCAM, CFD, CHRNA9, CITED2, CLDN4, CLIC3, CLIC4, CLIP1, CLMP, CMTM3, CNOT11, COL21A1, COL4A2, CREB3, CREB3L2, CROCC, CRYBG2, CRYZL1, CSF2RA, CSF2RB, CSNK1E, CSRP1, CTNND1, CUX1, CYP11A1, CYREN, CYRIA, CYTH3, DAG1, DAP3, DAZL, DBNDD1, DCAF5, DENND10, DENND1A, DENND2D, DGKZ, DIP2B, DLG5, DLX4, DNAJB5, DOT1L, DSC1, DTX4, DUSP5, EEF1A1, EEFSEC, EGLN3, EIF4H, ELF3, EPAS1, EPHB4, ERBB3, ERRFI1, ERVFRD-1, ERVH48-1, ESRRG, ESYT2, ETV4, EVA1B, F11R, FAM120A, FAM50B, FAM89A, FANK1, FCHSD2, FHDC1, FHL2, FKBP2, FLNB, FLVCR2, FNDC3B, FOS, FOSB, FOSL2, FOXO6, FSCN1, FURIN, GAB2, GATA3, GATA6, GATAD2A, GCM1, GCN1, GDF15, GJA5, GLDC, GNA12, GNAI1, GNE, GOLPH3, GPC1, GPR137, GPR32, GPR78, GPX4, GRAMD2A, GRB2, GRHL1, GSE1, GSK3B, GUCA2A, HDAC5, HDGF, HERC3, HEXIM2, HIC2, HK1, HMOX1, HNRNPF, HRH1, HS6ST1, HSD17B1, HSP90AA1, HSPB1, HSPBAP1, ID3, IER2, IER5, IFFO2, IGF2BP3, IGFL1, IGSF3, IL17D, IMPA2, INSIG1, IQANK1, IQGAP1, IQSEC1, IRF2BP2, IRF2BPL, ISM2, ITCH, ITPRIP, ITSN1, JADE2, JARID2, JUP, KDM6B, KIAA0232, KLF11, KLF6, KRT19, KRT8, KRTCAP2, KSR1, LAMA5, LAPTM4A, LDHD, LDLR, LGALS3, LHX2, LIFR, LIMK2, LMNA, LMNB2, LMO4, LRCH1, LRRC32, LRRFIP1, LSM10, LSM4, LY6E, MACF1, MAFK, MAML3, MAN1A2, MAP3K8, MAST4, MAVS, MBD3, MBL2, MBNL2, MC1R, MED13, MED15, MEIOSIN, MELK, MFSD12, MGLL, MICALL1, MICALL2, MIDN, MIIP, MINK1, MKNK2, MMP14, MNT, MOB3A, MPRIP, MPZL1, MRPL23, MRPL4, MSX2, MTHFD1L, MTSS2, MXRA8, MYO10, MYO18A, MYO1C, MYO9B, MYOF, NABP1, NAGK, NBPF10, NBPF11, NBPF12, NBPF14, NBPF20, NBPF8, NBPF9, NCOA3, NCOR2, NECTIN4, NFE2L3, NFKBIA, NIBAN2, NIM1K, NKAIN1, NLRP2, NMNAT2, NPEPPS, NR2F6, NSD3, NUAK2, NUDT4B, NUP153, NUPR1, NXNL2, OPA3, OTOS, OXA1L, OXLD1, PACSIN2, PAQR7, PARVA, PDGFB, PDLIM2, PDLIM5, PFN1, PGF, PGS1, PHF13, PI4KA, PIK3CB, PIM1, PIM3, PIP5K1A, PIP5K1C, PITPNM2, PKP2, PLA2G6, PLAU, PLCXD1, PLEC, PLEKHA2, PLEKHA6, PLEKHF1, PLEKHG6, PLGRKT, PLS3, PLXND1, POLI, PPARD, PPARG, PPIAL4C, PPIAL4G, PPM1B, PPM1G, PPP1CB, PPP1R15B, PRKAG2, PRKCH, PRKCZ, PRR5-ARHGAP8, PRRC2B, PSAP, PSD4, PSG11, PSG2, PSG3, PSG4, PSG5, PSG6, PSG8, PSPC1, PTBP1, PTK2, PTMA, PTP4A2, PTPA, PTPN12, PTPRF, PTTG2, PWWP2B, PXDC1, PXN, RAB11FIP1, RAB5B, RABGEF1, RAD23B, RAF1, RAI14, RALBP1, RANGAP1, RAPGEF1, RASA1, RBL2, RBM47, RBMS2, RBX1, RDH13, RECQL5, RELL1, RHOBTB2, RHOU, RILPL1, RIN3, RNF135, RPS15, RREB1, RXRA, S100A11, S100P, SAE1, SCAF4, SCAMP2, SCARA3, SCOC, SDC1, SDC4, SEMA4C, SENP8, SERPINE1, SH3BGRL3, SH3BP5, SHANK2, SHC1, SHISA5, SIAH1, SIN3B, SKP2, SLC16A3, SLC20A2, SLC25A15, SLC25A16, SLC29A1, SLC2A1, SLC2A3, SLC44A2, SLC50A1, SLC52A1, SLC5A10, SLC60A2, SLC7A2, SLC7A5, SLC7A8, SLC9A1, SLCO4A1, SMG9, SMURF1, SMYD3, SNX2, SNX27, SOCS6, SP1, SP3, SP6, SPIRE2, SPTSSA, SREBF1, SREBF2, ST3GAL1, ST3GAL4, STK10, SUZ12, SWAP70, SYT8, TAF1B, TAGLN2, TALDO1, TBC1D10A, TCF7L2, TDRP, TEAD1, TEAD3, TENM3, TET1, TET2, TET3, TEX14, TEX44, TFAP2C, TFDP2, TFEB, TFPI, TGIF1, TIMP3, TINCR, TJP2, TLE5, TLE6, TLK1, TMBIM1, TNFRSF21, TNFRSF6B, TNRC18, TNS3, TOB2, TPM1, TPM4, TRAF3, TRAF4, TRIB3, TRIM33, TRIM71, TRIO, TSC22D1, TSPAN14, TTC7B, TYRO3, UBALD2, UBASH3B, UBE2G1, UBE2H, UPP1, URB2, USP3, USP32, VAV2, VGLL4, VPS37B, VSIR, WBP1L, WDR18, WDR89, WEE1, WNT7A, WSB1, XCR1, YTHDF2, YWHAZ, ZBTB10, ZBTB2, ZBTB7A, ZBTB7B, ZDHHC1, ZDHHC5, ZFHX3, ZFP36L1, ZMYND8, ZNF217, ZNF292, ZNF33B, ZNF341, ZNF385A, ZNF436, ZNF488, ZNF532, ZNF611, ZNF750, ZNF808, ZNF823, ZNF83
Column: 41467_2024_45669_MOESM6_ESM.xlsx-H3K27ac_EVTD3-Closest_Gene

Genes (314): A2ML1, A4GALT, AAK1, ABCA4, ABCG2, ACTB, ACTG1, ACTN1, ADCK2, ADCY10, AFAP1L1, AHNAK, AHRR, ALDH3B2, ANKRD11, ANXA2, AOPEP, AP2A2, AP5B1, ARFGEF2, ARHGAP18, ARHGAP21, ARHGEF2, ARID1A, ARID5B, ARNT, ASCL2, ASH2L, ASPSCR1, ATF3, AXIN1, AXIN2, BCAR1, BHLHE41, BICRA, BRD2, BRD4, C1QTNF6, C1orf21, CAMSAP2, CAPRIN1, CCNE1, CD200, CD55, CDC42EP4, CDC42SE2, CDK17, CDK7, CDV3, CITED2, CLIC4, CLMP, CMIP, CNOT11, COL4A2, CRYBG2, CSF2RA, CUX1, CYRIA, CYTH3, DAG1, DCAF5, DENND1A, DENND2D, DIP2B, DLG5, DNAJB5, DTX4, EEF1A1, EEFSEC, EIF4H, EPAS1, ERBB3, ERICH1, ERRFI1, ESRRG, ESYT2, F11R, FANK1, FHDC1, FHL2, FLNB, FNDC3B, FOXJ3, FOXO6, GAB2, GATAD2A, GCM1, GJA5, GLDC, GNA12, GNAI1, GNE, GOLPH3, GPC1, GPR156, GPR32, GRHL1, GSE1, GSK3B, HDAC5, HDGF, HERC3, HK1, HNRNPF, HRH1, HS6ST1, HSP90AA1, ID3, IER5, IFFO2, IFT88, IGF2BP3, IGSF3, IMPA2, INSIG1, IQGAP1, IQSEC1, IRF2BP2, ITCH, ITSN1, JUP, KCNQ1, KDM6B, KIAA1217, KLF6, KSR1, LDLR, LGALS3, LGR4, LIMK2, LMNA, LMNB2, LMO4, LRCH1, LRRC32, LRRFIP1, MACF1, MAML3, MAN1A2, MAP3K8, MAST4, MBD3, MED15, MELK, MGLL, MICAL2, MINK1, MKNK2, MMP14, MPZL1, MRPL23, MRPL4, MSX2, MTHFD1L, MYO10, MYO18A, MYO1C, MYO9A, MYOF, NAGK, NBPF10, NBPF11, NBPF12, NBPF14, NBPF15, NBPF20, NBPF8, NBPF9, NECTIN4, NFKBIA, NIBAN2, NMNAT2, NPEPPS, NSD3, NUAK2, NUP153, NUPR1, NXNL2, OPA3, OSCP1, PACSIN2, PARVA, PDGFB, PDLIM5, PIP5K1C, PKP2, PLA2G6, PLCXD1, PLEKHA6, PLEKHF1, PPARG, PRKAG2, PRKCH, PRKCZ, PSAP, PSD4, PSG11, PSG2, PSG4, PSG5, PSPC1, PTBP1, PTK2, PTP4A2, PTPN12, PTPRF, PWWP2B, PXDC1, PXN, RAB11FIP1, RABGEF1, RAD23B, RAD51B, RAF1, RAI14, RALBP1, RAPGEF1, RASA1, RBL2, RBM47, RBMS2, RELL1, RHOBTB2, RHOU, RREB1, S100A11, S100P, SAP30BP, SCARA3, SCOC, SDC4, SERPINE1, SH3BP5, SIAH1, SLC20A2, SLC2A3, SLC44A2, SLC7A2, SLC7A5, SLC7A8, SLC9A1, SLCO4A1, SMURF1, SMYD3, SNX2, SOCS6, SP1, SPIRE2, SREBF1, ST3GAL1, STK10, STMN1, SUZ12, SWAP70, SYN3, TACC1, TAF1B, TALDO1, TBC1D1, TBCD, TCF25, TCF7L2, TEAD1, TENM3, TET1, TET2, TFAP2C, TFDP2, TFPI, TGIF1, TINCR, TJP2, TLE6, TLK1, TNFRSF21, TNRC18, TNS3, TOB2, TPM1, TPM4, TRAF3, TRIM33, TRIM71, TRIO, TSPAN14, TTC7B, TYRO3, UBASH3B, UBE2G1, UBE2H, UPP1, USP3, USP32, VAV2, VGLL4, VTI1A, WEE1, WNT7A, YTHDF2, YWHAZ, ZBTB10, ZBTB7B, ZFHX3, ZFP36L1, ZNF217, ZNF292, ZNF33B, ZNF341, ZNF532, ZNF611, ZNF808, ZNF823, ZNF83
Column: 41467_2024_45669_MOESM6_ESM.xlsx-H3K27ac_EVTD3-Overlap_Genes

Genes (722): A4GALT, AADACL3, AAK1, ABCA4, ABCD1, ABCG2, ABHD11, ACER2, ACIN1, ACKR2, ACOX1, ACSL4, ACTB, ACTG1, ACTN1, ACTN4, ADAM19, ADAMTS1, ADCY10, ADGRG6, AFAP1, AFAP1L1, AFF1, AGBL3, AHNAK, AIF1L, AKIRIN2, AKNAD1, ALDH3B2, ALDH8A1, AMD1, AMPD3, AMZ1, ANKRD2, ANXA2, AP2A2, AP5B1, APBB1IP, APH1B, APOBR, ARHGAP31, ARHGAP45, ARHGEF16, ARHGEF2, ARID3A, ARL6IP5, ARNT, ARPC1B, ASAP3, ASB18, ASCL2, ASH2L, ATF1, ATF7IP2, ATG4C, ATIC, ATOSA, ATP7B, ATRAID, AVEN, AXIN1, AZIN1, B2M, B4GALT5, BAG3, BAIAP2L1, BCAR1, BCAR3, BCL9L, BHLHA9, BICRA, BIN2, BRD2, BRI3, BZW2, C16orf46, C1QTNF6, C1orf115, C2CD3, C2orf72, C7orf33, CALD1, CALHM2, CAMK2G, CAPG, CAPS, CASTOR2, CBLB, CBS, CCDC33, CCDC97, CCNB1, CCNE1, CCNYL1, CCR1, CCRL2, CD200, CD274, CD47, CD55, CDC34, CDC42BPG, CDC42EP4, CDC42SE2, CDH5, CDK17, CDK7, CDKN1C, CDV3, CEBPD, CENATAC, CEP128, CEP295NL, CFD, CGB5, CHMP1B, CHRAC1, CHRM5, CHRNA9, CHRNE, CHSY1, CIMAP1B, CIPC, CITED2, CLDN4, CLIC4, CLINT1, CLK3, CLN5, CMKLR2, CMTM3, CNN2, COL21A1, COL4A1, CORO1C, COTL1, CREB3, CREBL2, CROCC, CRYZL1, CSF2RB, CSGALNACT1, CSH1, CSH2, CSNK1E, CTSL, CUX1, CYB5R2, CYP11A1, CYREN, CYRIA, CYTH3, DAG1, DAP3, DAW1, DBNDD1, DCAF5, DENND1A, DENND2A, DEPDC7, DERL3, DFFB, DGKZ, DHRS12, DIO2, DIP2B, DLG5, DLX4, DLX6, DNAJC15, DNM1L, DOCK5, DOT1L, DSC1, DSP, DTX4, DUSP5, DYNC2I1, EBI3, ECH1, EEF1A1, EEFSEC, EFHD2, EHBP1, EIF2AK2, EIF2B2, EIF4H, ELAC2, ELF3, ELF4, ELL, ELMO1, ENG, EPAS1, ERBB2, ERBB3, ERVH48-1, ERVV-1, ESRRG, ESYT2, ETV4, EVA1B, EZR, F11R, FABP2, FAM110A, FAM50B, FAM89A, FANK1, FAT2, FBXL18, FBXW11, FCHSD2, FES, FGFRL1, FHDC1, FHL2, FHOD3, FKBP2, FLNB, FLT1, FLVCR2, FNDC3B, FOS, FOSB, FSCN1, FSTL1, FSTL3, FYB1, GAA, GAB2, GADD45A, GALM, GATA3, GATA6, GATAD2A, GCM1, GCSH, GDPD3, GEMIN6, GHSR, GJA5, GLDC, GLI3, GM2A, GNA12, GNAI1, GNE, GNPNAT1, GOLPH3, GPR132, GPR137, GPR32, GPR78, GPX4, GRAMD1B, GRAMD2A, GRB2, GRHL1, GSE1, GSK3B, GTPBP2, GUCA2A, H2AC20, HABP2, HACL2, HAPLN3, HCAR1, HCAR2, HCAR3, HDAC5, HDGF, HEG1, HERC3, HERPUD1, HEXIM2, HIC2, HIP1, HK1, HLA-G, HMOX1, HNRNPF, HNRNPU, HPCAL1, HPGD, HS6ST1, HSD3B1, HSP90AA1, HSPB1, HSPBAP1, HSPG2, HTRA4, HTT, HUNK, HYI, ICA1L, ID3, IDH2, IER2, IER5, IGF2BP3, IGSF3, IL17D, IL1R1, IL1RAP, INF2, INO80C, INPP4B, INSR, IPO7, IQANK1, IQGAP1, IQSEC1, IRF2BP2, IRF2BPL, ISM2, ITGA1, ITGA5, ITGB1, ITIH5, ITPRIP, IWS1, JUND, JUP, KCNIP2, KCNQ1, KDM6B, KLF10, KLF11, KLF6, KLHL2, KRT19, KRT33A, KRT8, KRTCAP2, KSR1, LAMA4, LAPTM4A, LDHD, LDLR, LGALS3, LIFR, LIPT2, LMNA, LMO4, LRCH1, LRRC1, LRRC32, LRRFIP1, LSM4, LVRN, LY6E, MACF1, MAML3, MAN1A2, MANBAL, MAP3K8, MAPKBP1, MARVELD1, MAST4, MBD3, MBNL2, MC1R, MEAK7, MED18, MEIOSIN, METTL21C, MEX3B, MFAP5, MFSD12, MFSD2A, MGAT3, MGAT4A, MGLL, MGST3, MICALL1, MIDN, MIIP, MKNK2, MMP14, MNT, MOB3A, MORF4L1, MPRIP, MPZL1, MRPL23, MTMR2, MTSS2, MXRA8, MYH9, MYLIP, MYO10, MYO18B, MYO1E, MYO9B, MYOF, MYPOP, N4BP3, NABP1, NAGK, NAV1, NAXD, NBPF10, NBPF12, NBPF14, NBPF3, NBPF8, NBPF9, NCF1, NCF4, NCOR2, NECTIN4, NEK6, NFYB, NIBAN2, NID1, NIM1K, NMNAT2, NMRAL1, NOS2, NOTCH2, NOTUM, NPEPPS, NR2F6, NR5A1, NRBP1, NRIP1, NSD3, NSUN7, NUAK2, NUDT4B, NUP153, NUP155, NUPR1, OAZ1, OPA3, OR2AT4, OSBPL9, OSTF1, OTOS, OTUD3, OXA1L, OXGR1, OXLD1, PADI1, PALLD, PAQR7, PARVA, PAXX, PCSK6, PDE4D, PDE4DIP, PDGFB, PDLIM2, PDLIM5, PFN1, PGF, PGS1, PI4KA, PIK3CB, PIM1, PIM3, PIP5K1A, PIP5K1C, PIPOX, PKP2, PLA2G2C, PLA2G6, PLAC8, PLB1, PLCL2, PLEKHA2, PLEKHG6, PLK2, PLPP7, PLS3, PLXDC2, PLXNB2, PLXND1, POLI, PPARD, PPARG, PPFIBP2, PPIAL4C, PPIAL4G, PPP1R15B, PRKAG2, PRKCH, PRKCZ, PROSER1, PRRC2B, PSAP, PSD4, PSG11, PSG2, PSG3, PSG5, PSG6, PSG8, PSPC1, PTK2, PTK2B, PTMA, PTP4A2, PTPN3, PTPRCAP, PTPRE, PTPRF, PTPRS, PTTG2, PUM1, PWWP2B, PXDC1, PXDN, PXN, QSOX1, RAB6A, RABGEF1, RAD23B, RAI14, RALBP1, RANGAP1, RAP2B, RAPGEF1, RASA1, RBFOX2, RBL2, RBM25, RBM47, RBMS2, RBPMS, RBX1, RCC2, RFK, RHOU, RILPL1, RIPK2, RNF135, RPLP0, RPN1, RREB1, RXRA, S100A11, S100P, SASH1, SCAF4, SCAMP2, SCARA3, SCD, SCOC, SDC1, SDC4, SEMA4B, SEMA4C, SENP8, SERPINE1, SESTD1, SH3BGRL3, SH3BP4, SH3BP5, SH3PXD2B, SHC1, SHISA5, SIAH1, SIN3B, SINHCAF, SKP2, SLC16A3, SLC20A2, SLC23A2, SLC25A15, SLC25A19, SLC29A1, SLC2A1, SLC2A3, SLC39A10, SLC43A2, SLC4A3, SLC50A1, SLC5A10, SLC60A2, SLC6A2, SLC7A2, SLCO4A1, SLN, SLTM, SMAD3, SMG1, SMIM13, SMURF1, SMYD3, SNX24, SOWAHC, SOWAHD, SOX4, SP1, SP3, SPOP, SPTSSA, SREBF2, SRGAP2, SRGAP2B, SRGAP2C, SRSF1, STH, STK10, STK3, STT3B, SUV39H1, SUZ12, SYNCRIP, SYNE3, SYT8, TAC4, TAF1B, TAGLN2, TALDO1, TAOK3, TBC1D10A, TBC1D14, TCF7L2, TDRP, TEAD1, TECR, TENM3, TET3, TFPI, TGIF1, TIMP3, TINCR, TIPARP, TJP2, TLE5, TLE6, TLK1, TMBIM1, TMC1, TMED10, TMEM134, TMEM156, TMSB10, TNFAIP2, TNFRSF6B, TNRC18, TNS3, TOB2, TOM1L2, TPM1, TPM4, TPP2, TRAF3, TRAF4, TRAM2, TRIM71, TRIO, TRIT1, TSC22D1, TSEN2, TSPAN14, TSPAN9, TTC7B, TTYH3, TUBA1C, TULP1, TXN2, TXNRD1, TYRO3, UBAC2, UBALD2, UBASH3B, UBE2G1, UBE2H, UBE2K, UBL3, UGP2, ULK4, UPP1, UQCRHL, URB2, USP3, USP32, USP43, UXS1, VAV2, VGLL3, VGLL4, VPS37B, VSIR, WDR18, WDR89, WEE1, WIPF1, WIPI1, WNT7A, XBP1, XCR1, YPEL2, YWHAG, YWHAZ, ZBED11, ZBTB10, ZBTB2, ZBTB7B, ZDHHC5, ZFP36L1, ZG16B, ZMYND8, ZNF217, ZNF331, ZNF341, ZNF395, ZNF398, ZNF439, ZNF440, ZNF488, ZNF552, ZNF611, ZNF704, ZNF750, ZNF808, ZNF83, ZNF846
Column: 41467_2024_45669_MOESM6_ESM.xlsx-H3K27ac_EVTD8-Closest_Gene

Genes (438): A4GALT, AADACL3, AAK1, ABCA4, ABCG2, ACER2, ACKR2, ACTB, ACTG1, ACTN1, ADAM19, ADAMTS1, ADCY10, ADGRG6, ADRA1D, AFAP1L1, AHNAK, AHRR, AKIRIN2, ALDH3B2, ALDH8A1, ANXA2, AOPEP, AP1B1, AP2A2, AP5B1, APBB1IP, ARHGAP31, ARHGEF16, ARHGEF2, ARID3A, ARL6IP5, ARMH3, ASCL2, ATF1, ATG4C, ATIC, ATOSA, ATP7B, AXIN1, B2M, B4GALT5, BAG3, BAIAP2L1, BCAR1, BCAR3, BICRA, BIN2, BRD2, C1QTNF6, C1orf115, C2CD3, CALD1, CAMK2G, CAPG, CASTOR2, CBLB, CCNE1, CCNYL1, CCR1, CD200, CD47, CD55, CDC42EP4, CDC42SE2, CDH5, CDK19, CDK7, CDV3, CEP128, CHSY1, CIPC, CITED2, CLIC4, CORO1C, COTL1, CREBL2, CSF2RB, CSGALNACT1, CSH2, CSNK1A1, CUX1, CYB5R2, CYREN, CYRIA, CYS1, CYTH3, DAG1, DAW1, DCAF5, DENND1A, DENND5B, DGKZ, DIP2B, DIP2C, DLG5, DNAJC15, DNM1L, DOCK5, DRC11, DSP, DTX4, DYNC2I1, EEF1A1, EEFSEC, EFHD2, ELF4, ELMO1, ENG, EPAS1, ERBB2, ERBB3, ERICH1, ERVH48-1, ESRRG, ESYT2, F11R, FAM110A, FAM178B, FANK1, FAT2, FERMT2, FHDC1, FHL2, FHOD3, FLNB, FNDC3B, FOXJ3, FRMD4A, FSTL1, FYB1, GAA, GALM, GATAD2A, GCM1, GJA5, GLDC, GLI3, GNA12, GNAI1, GNE, GNG12, GOLPH3, GPR32, GPX4, GRB2, GRHL1, GRK3, GRK4, GSE1, GTF2IRD2B, HCAR1, HCAR2, HCAR3, HDAC5, HDGF, HEG1, HERC3, HIC2, HIP1, HK1, HLA-G, HNRNPF, HPCAL1, HS6ST1, HSD3B1, HSP90AA1, HSPBAP1, HSPG2, HUNK, ICA1L, ID3, IER5, IGF2BP3, IL1R1, IL1RAP, INO80C, INPP4B, INSR, IPO7, IQGAP1, IQSEC1, IRF2BP2, ITIH5, IWS1, JUP, KCNQ1, KDM6B, KLF10, KLF6, KLHL2, KRT19, KRT33A, KSR1, LDLR, LGALS3, LMNA, LMO4, LRCH1, LRRC32, LRRC8D, LRRFIP1, LSM4, LTF, LVRN, MACF1, MAML2, MAML3, MAN1A2, MANBAL, MAP3K8, MAPKBP1, MARVELD1, MAST4, MEAK7, METTL21C, MFAP5, MGAT4A, MGLL, MGST3, MIDN, MKNK2, MMP14, MORF4L1, MPZL1, MRPL23, MTMR12, MYH9, MYO10, MYO1E, MYO9A, MYOF, N4BP3, NBDY, NBPF1, NBPF10, NBPF12, NBPF14, NBPF15, NBPF3, NBPF8, NBPF9, NCF4, NECTIN4, NFYB, NIBAN2, NOS2, NOTCH2, NOTUM, NPEPPS, NR6A1, NRBP1, NRIP1, NUAK2, NUP153, NUP155, NUPR1, OPA3, OSBPL9, OTUD3, PADI1, PALLD, PARVA, PCSK5, PCSK6, PDE4D, PDE4DIP, PDGFB, PDLIM5, PGF, PIP5K1C, PIPOX, PKD1L2, PKP2, PLA2G6, PLAC8, PLB1, PLK2, PLPP7, PLXNB2, PPARG, PPFIBP2, PRKAG2, PRKCE, PRKCH, PRKCZ, PSAP, PSD4, PSG11, PSG2, PSPC1, PTK2B, PTP4A2, PTPN3, PTPRE, PTPRF, PWWP2B, PXDC1, PXDN, QSOX1, RAB6A, RAB8B, RABGEF1, RAD23B, RAD51B, RAI14, RALBP1, RAP2B, RAPGEF1, RASA1, RASGRF2, RBL2, RBM25, RBMS2, RPN1, RREB1, S100A11, S100P, SCARA3, SCOC, SDC4, SERPINE1, SESN2, SESTD1, SH3BP4, SH3PXD2B, SIAH1, SIN3B, SLC20A2, SLC2A3, SLC43A2, SLC6A2, SLC7A2, SLN, SLX9, SMAD3, SMG1, SMIM13, SMURF1, SMYD3, SNX24, SOWAHD, SOX30, SOX4, SP1, SP3, SPIDR, SRGAP2, SRGAP2B, SRGAP2C, SRSF1, STK10, STK3, STMN1, STT3B, SUV39H1, SYN3, SYNCRIP, SYNE1, SYNE3, TACC1, TAF1B, TALDO1, TAOK3, TBC1D1, TBC1D14, TBCD, TCF25, TCF7L2, TEAD1, TENM3, TET3, TFPI, TGIF1, THRB, TINCR, TJP2, TLK1, TMC1, TMED10, TMSB10, TNFRSF8, TNRC18, TNS3, TOB2, TOM1L2, TPM1, TPM4, TPP2, TRAF3, TRAM2, TRIM71, TRIO, TRIT1, TSEN2, TSPAN14, TSPAN9, TTC7B, TTYH3, TUBA1C, TXN2, TYRO3, UBASH3B, UBE2G1, UBE2H, UBE2K, UBL3, UBTD1, UGP2, UPP1, URB2, USP3, USP32, USP43, UXS1, VAV2, VGLL3, VGLL4, VPS13D, VTI1A, WDFY2, WEE1, WIPF1, WNT7A, YWHAZ, ZBED11, ZBTB10, ZBTB7B, ZFP36L1, ZNF217, ZNF331, ZNF341, ZNF395, ZNF440, ZNF552, ZNF611, ZNF808, ZNF83
Column: 41467_2024_45669_MOESM6_ESM.xlsx-H3K27ac_EVTD8-Overlap_Genes

Genes (1181): A2M, A2ML1, A4GALT, AAK1, ABCA4, ABCA9, ABCD3, ABCG2, ABHD11, ABHD12B, ABLIM1, ACAA2, ACACA, ACER3, ACOD1, ACOX1, ACOXL, ACSF3, ACSL3, ACTC1, ACTN4, ACTRT1, ACVR2B, ADAM10, ADAM18, ADAM20, ADAM9, ADAMTS8, ADCY10, ADGRF1, ADGRL2, ADGRL4, ADRA1D, ADTRP, AEBP2, AFAP1, AFAP1L2, AGL, AGXT2, AHNAK, AK4, AKAP13, ALDH1A1, ALDH1A3, ALG10B, AMOTL1, AMPD3, ANK1, ANKRD23, ANKRD33, ANKRD44, ANKRD46, ANKRD55, ANKRD6, ANKS1A, ANO6, ANXA1, AOPEP, AP2A2, AP4E1, APBB1IP, APBB2, APOD, APP, AQP3, ARAP3, ARHGAP18, ARHGAP21, ARHGAP22, ARHGAP23, ARHGAP8, ARHGEF11, ARHGEF18, ARHGEF28, ARID3A, ARID5B, ARK2N, ARL4C, ARMC3, ARSD, ARSG, ASAH1, ASAH2, ASAP1, ASAP2, ASH2L, ASPSCR1, ASXL3, ATF1, ATF7IP2, ATOX1, ATP6V1C2, ATP7B, ATP8B1, ATP8B4, ATXN7L1, AXIN1, AXIN2, AZIN1, B4GALNT2, B4GALT5, B4GALT6, BACH2, BAG3, BCAR3, BCAT1, BEX3, BFSP2, BHLHE41, BICD1, BICD2, BIN1, BIN2, BIRC3, BMAL1, BMF, BMP6, BMPER, BPGM, BRF2, BRI3, BRINP3, BTG1, BZW2, C10orf53, C1QTNF6, C20orf173, C20orf203, C6orf132, C7orf33, C8orf33, CABLES1, CADM1, CALD1, CALM2, CALML5, CALN1, CAPN2, CAPZA2, CARD6, CASD1, CASP14, CASQ2, CAST, CBLB, CBR4, CCBE1, CCDC102A, CCDC42, CCDC85C, CCKBR, CCNE1, CCR5, CCRL2, CCSER1, CCSER2, CD36, CD47, CD70, CD96, CDC42EP3, CDC42EP4, CDC42SE2, CDH1, CDH10, CDH5, CDH8, CDO1, CDYL, CEBPA, CENPS-CORT, CEP68, CEP72, CFAP20DC, CFAP300, CHAC2, CHAT, CHCHD3, CHCHD6, CHI3L2, CHML, CHRM3, CHRNA9, CIMAP3, CITED2, CLDN23, CLDN4, CLIC4, CLMP, CLNK, CLPB, CLPTM1L, CMTM6, CMTM7, CMYA5, CNIH3, CNOT11, CNOT12, CNTNAP4, CNTNAP5, COBL, COG3, COL11A1, COL12A1, COL15A1, COL1A2, COL21A1, COL5A1, COL6A5, COL6A6, COLEC12, COMMD8, COX18, COX20, CPNE8, CRIM1, CRISP1, CRISPLD2, CRLF2, CRYBG2, CSF2RA, CSNK2A3, CSRP1, CST4, CTDSPL, CTNNA1, CTNNB1, CTNND1, CTPS1, CUL2, CXCL17, CXCR4, CYB5D2, CYP2C18, CYP2S1, CYP3A7, CYREN, DAB2, DAB2IP, DAD1, DAO, DAP3, DCAF4L2, DDC, DDR1, DDX11, DEFB1, DENND4C, DGKD, DHRS7B, DIO2, DKK2, DLC1, DLG2, DLG5, DMAC1, DNAJC15, DNMT1, DOCK9, DOP1B, DOT1L, DPRX, DPY19L2, DRC7, DRD1, DSC1, DSEL, DSG1, DTNBP1, DUSP5, DUSP6, EBAG9, EBF2, EBNA1BP2, ECH1, EDIL3, EDN2, EDNRB, EED, EEF1A1, EEF1E1, EEFSEC, EFNA1, EFNB2, EGFR, EGLN3, EHBP1, EHD4, EIF2AK4, EIF2B2, EIF4G3, ELAC2, ELF2, ELF3, ELMO1, EMC7, EMILIN2, EML4, EMP2, EMX1, ENPEP, ENPP6, ENTPD1, ENTPD4, ENTREP1, EPAS1, EPB41L1, EPB41L4B, EPB41L5, EPC1, EPHA2, EPHA4, EPHB4, EPS15, EPS15L1, ERCC4, ERGIC1, ERI1, ERMAP, ERP27, ERRFI1, ERVH48-1, ESD, ESRRG, ETV3, ETV3L, EVI5, EXPH5, EXT1, F11R, F2RL1, F3, FABP5, FABP6, FABP7, FADD, FAM107B, FAM110A, FAM131C, FAM151B, FAM180A, FAM234B, FAM3C, FAM9B, FAM9C, FASLG, FBLN1, FBLN2, FBN2, FBXL5, FBXO11, FBXO33, FEZ2, FGF1, FGF20, FGFR2, FHL2, FIGN, FIRRM, FLNB, FLT1, FMN1, FNDC3B, FOXC1, FOXE3, FOXK1, FOXO6, FRMD4B, FRS2, FSCN1, FSTL1, FTH1, FURIN, FZD5, GAB2, GABARAPL1, GABBR2, GADD45A, GADD45B, GALNT11, GALNT6, GAREM1, GAS7, GATA2, GATA3, GATA6, GCLC, GCM1, GCSH, GDF15, GDPD3, GJA1, GJA10, GJA5, GJD4, GLCCI1, GLDC, GLI3, GLIPR1, GLYAT, GM2A, GNA12, GNAQ, GNGT1, GPIHBP1, GPM6A, GPR32, GPR37L1, GPR78, GRAMD2A, GRAMD2B, GREB1L, GRHL2, GRHL3, GRIN2A, GSE1, GSK3B, GSTM3, GSTO1, GTF2A1L, GTF2I, GUCA2A, H3-4, H3-5, HAND1, HAPLN1, HAS2, HAS3, HCAR2, HDAC2, HECW2, HEG1, HERC3, HES1, HINT3, HK2, HMG20A, HMHB1, HNRNPA3, HOXB1, HPDL, HRH1, HSD17B12, HSD17B4, HSD3B1, HSPA6, HSPB3, HSPBAP1, HSPG2, HSPH1, HTR1B, HTR1E, HTR2B, HUNK, HYI, IBTK, ID3, IER2, IER3, IER5, IFI6, IFNGR1, IFNK, IFNL4, IGFBP3, IGSF23, IGSF3, IKZF1, IL17D, IL32, IL6, IL6ST, IMPA2, IMPG1, INAVA, INCENP, INHBA, INKA2, IPMK, IQGAP1, IQGAP2, IRAG1, IRAK2, ITGB5, ITGB6, ITLN1, ITSN1, JADE1, JARID2, JDP2, KALRN, KANK4, KATNAL1, KCNAB2, KCNH8, KCNK17, KCNQ1, KCTD7, KDM4B, KHDRBS3, KIAA0040, KIAA0232, KIAA1586, KIAA1614, KIF13B, KIF3C, KLF10, KLF5, KLF6, KLF8, KLHL29, KRT18, KRT8, KSR1, L1TD1, LACTBL1, LAMA1, LAMA3, LAMA5, LAMB1, LAMB4, LARGE2, LASP1, LATS2, LBR, LDHD, LGALS2, LGALS9, LGSN, LHFPL4, LHPP, LHX2, LIFR, LIMD1, LINGO1, LIPC, LIPG, LIPT2, LLGL2, LMBRD1, LMOD2, LMOD3, LMX1B, LOXL2, LPAR1, LPP, LRATD1, LRBA, LRCH1, LRFN5, LRP1B, LRP2, LRP2BP, LRRC27, LRRC4C, LRRFIP1, LRTM1, LSM3, LSM4, LUZP2, LY6H, LYPD6B, LYRM1, LYZL1, MACF1, MAGEB16, MAGEB2, MAGEF1, MANBA, MAOA, MAPK4, MATCAP2, MB21D2, MBL2, MBNL2, MBNL3, MCCC2, MCFD2, MCUB, MCUR1, MEAK7, MED13, MED13L, MED16, MED17, MEIS2, MESP2, METTL21C, MEX3C, MFHAS1, MFSD1, MFSD2A, MGLL, MICOS10, MID1, MIDEAS, MITF, MME, MORC2, MORC3, MPPE1, MPZL1, MRC2, MRO, MRPL33, MRPL35, MRPL45, MRPL58, MRPS16, MS4A2, MSH6, MSI2, MSX2, MTHFD1L, MTMR2, MTMR7, MTUS1, MUC21, MUC3A, MYCT1, MYEOV, MYH9, MYL12B, MYLIP, MYLK, MYO10, MYO18A, MYO18B, MYO1B, MYO1D, MYO6, MYO7A, MYO9B, MYOF, NABP1, NAF1, NAGLU, NANOG, NAP1L3, NCBP3, NCF4, NCOA3, NCOR2, NDFIP2, NDRG1, NEDD4L, NEDD9, NEK6, NEUROD1, NFE2L3, NFIL3, NGF, NHSL3, NIM1K, NIPAL1, NKAIN1, NLRP7, NMBR, NME6, NMNAT2, NOCT, NOX5, NR2F2, NR5A1, NRIP1, NRP1, NRP2, NRXN3, NSUN7, NT5C2, NUAK1, NUAK2, NUP50, NUPR2, NXN, NXNL2, OMA1, OOSP1, OPHN1, OPRK1, OR10V1, OR1M1, OR2AT4, OR2K2, OR5H1, OR5H15, OSBPL9, OTOP1, OXA1L, OXGR1, P2RY2, PABPC3, PAG1, PAK4, PALLD, PALM2AKAP2, PARD6B, PARP11, PARVA, PATJ, PCBD1, PCDH1, PCDH11X, PCED1B, PCMTD1, PCNX4, PCSK5, PDCL3, PDE4D, PDGFB, PDGFRB, PDLIM1, PFDN4, PFKP, PGAP1, PGBD4, PGC, PGCKA1, PGPEP1L, PGRMC2, PHACTR2, PHKA1, PHLDA1, PHLDB2, PIAS1, PIEZO1, PIM1, PIP4K2A, PIP5K1C, PIWIL4, PKIA, PKP2, PLA2G2C, PLA2G2E, PLAAT2, PLAAT4, PLCG2, PLCXD3, PLD5, PLEKHA6, PLEKHA7, PLEKHG3, PLEKHG4B, PLET1, PLGRKT, PLPP3, PLPP7, PLXNA1, PLXNA2, PNOC, PODXL, POM121L12, PPARG, PPFIBP2, PPIF, PPP1R14D, PPP1R2, PPP2R2A, PPP2R5E, PRAG1, PRKCH, PRKDC, PRKRIP1, PRR5-ARHGAP8, PRRG1, PRSS12, PSAP, PSG1, PSG11, PSG2, PSG3, PSG5, PSG6, PSG7, PSG8, PSG9, PTBP1, PTCD1, PTCHD1, PTGES, PTK2, PTK2B, PTMA, PTN, PTPN1, PTPRK, PTPRM, PTTG2, PWWP2B, PXN, PXYLP1, QKI, QPRT, RAB11A, RAB11FIP1, RAB11FIP4, RAB17, RAB6C, RAB8A, RAD23B, RAG2, RALBP1, RALY, RANBP3L, RAP1GAP, RAP2B, RAPGEF1, RASA2, RASL11B, RBFOX2, RBL2, RBM47, RBPJ, RBPMS, RCOR1, RECQL5, RESF1, RFK, RFX7, RGMA, RGS9, RHOBTB2, RHOBTB3, RHPN2, RIBC2, RIC1, RILPL1, RIN2, RIN3, RIPK4, RNF19B, RNF43, RNGTT, ROR1, RP2, RPA3, RPE65, RPL22L1, RPS3, RPS6KA3, RPUSD3, RREB1, RRM1, RUNX1, RXRA, RYBP, S100A10, S100A16, S100A2, SAA1, SACK1B, SAMD3, SAMD4A, SASH1, SCAF4, SCARA3, SCARB1, SCGB1A1, SCIN, SDK1, SELPLG, SEMA4C, SEMA6A, SEMA6D, SENP8, SERPINB9, SETBP1, SETD4, SETMAR, SH2B2, SH2D4A, SH2D4B, SH3BP4, SH3BP5, SH3GL3, SH3KBP1, SH3PXD2B, SH3RF2, SHB, SHCBP1L, SHISA5, SHROOM2, SHTN1, SIGLEC15, SIGLEC6, SIPA1L3, SLAMF1, SLC10A1, SLC12A3, SLC14A2, SLC15A2, SLC19A3, SLC1A1, SLC1A3, SLC1A5, SLC20A2, SLC22A23, SLC23A2, SLC25A19, SLC25A24, SLC25A44, SLC26A3, SLC27A2, SLC28A2, SLC29A3, SLC29A4, SLC2A1, SLC2A12, SLC2A14, SLC2A3, SLC2A8, SLC2A9, SLC30A1, SLC34A2, SLC35F6, SLC38A1, SLC38A11, SLC39A10, SLC44A3, SLC4A3, SLC5A10, SLC60A2, SLC6A4, SLC6A6, SLC7A14, SLC7A2, SLC7A5, SLC7A8, SLC9A1, SLC9A4, SLCO2A1, SLCO3A1, SLCO4A1, SMAD3, SMAD7, SMARCE1, SMC1B, SMIM2, SMOC2, SMPD2, SMTNL2, SMYD2, SMYD3, SNRNP35, SNRPE, SNTG1, SNX27, SNX6, SNX9, SOCS3, SOWAHC, SOX13, SP2, SP3, SP4, SPAG16, SPAG17, SPATA3, SPATA31G1, SPATS1, SPIN1, SPINK8, SPMIP2, SPNS2, SPOPL, SPRED2, SPRING1, SPRY1, SPSB4, SPTBN1, SPTSSA, SRD5A2, SRP9, SRPK1, SRRM1, SSH1, SSH2, ST3GAL6, STARD13, STAT1, STK10, STON1-GTF2A1L, STON2, STPG4, STS, SUSD2, SVIL, SVOPL, SYBU, SYCE1L, SYDE2, SYNJ2, SYNPO, SYT16, TAC4, TACC1, TAF1B, TAF3, TAF6, TAFA2, TAGLN2, TALDO1, TANGO6, TAS2R1, TAS2R30, TAS2R41, TBC1D2, TBC1D32, TBCA, TBL1X, TBX3, TCF7L1, TCF7L2, TCIM, TDRP, TEAD1, TEAD3, TEAD4, TECRL, TENM2, TENM3, TENT5A, TESMIN, TET1, TET2, TET3, TEX14, TEX2, TEX35, TFAP2C, TFDP1, TFDP2, TFEB, TFPI, TFPI2, TGFBR2, TGM2, TGOLN2, THAP12, THNSL1, THSD7A, TIAM1, TIFAB, TIMELESS, TIMP3, TIMP4, TJP2, TLE1, TLE3, TLE4, TLK1, TLL1, TMC1, TMC5, TMCC3, TMED10, TMEM135, TMEM144, TMEM160, TMEM17, TMEM177, TMEM232, TMEM254, TMEM267, TMEM38B, TMEM45B, TMEM52B, TMPPE, TMTC3, TNFRSF19, TNFRSF21, TNFSF8, TNIK, TNRC18, TNS1, TNS3, TP63, TPBG, TPD52, TPK1, TPR, TRABD2A, TRAF3, TREH, TRERF1, TRIB3, TRIM24, TRIM29, TRIM33, TRIM45, TRIM71, TRIML1, TRIML2, TRIO, TRPM1, TRPV6, TSEN2, TSHZ2, TSPAN14, TSPAN15, TSPAN2, TTC19, TTC23L, TTC8, TTLL1, TUBB2A, TULP1, TULP4, TXK, TXNDC2, TYRO3, UBAC1, UBASH3B, UBE2F, UBE2G2, UBE2H, UBE2J1, UBE2V2, UBE4B, UCMA, ULK1, ULK4, UPP1, UQCRHL, USP25, USP43, VAV2, VAV3, VEGFA, VIT, VPS54, VSIR, VSTM5, VWCE, WBP1L, WDR1, WDR4, WDR44, WDR48, WDR75, WDR89, WFS1, WLS, WNT11, WNT3, WNT5A, WNT6, WNT7A, WNT7B, WSB1, WWC1, WWC3, XCR1, XDH, XYLT1, ZBTB7A, ZBTB7B, ZBTB7C, ZBTB8B, ZC2HC1A, ZC3H12C, ZFHX3, ZFP36L1, ZG16, ZNF175, ZNF184, ZNF362, ZNF395, ZNF488, ZNF518B, ZNF532, ZNF552, ZNF608, ZNF611, ZNF648, ZNF704, ZNF716, ZNF83, ZNF90, ZNRF3, ZSWIM6
Column: 41467_2024_45669_MOESM6_ESM.xlsx-P300_TSC-Closest_Gene

Paper: PMC10861538 (part 2 of 7)
